Paper: PMC7338756
Source: Rummagene, which extracts columns of genes from supplementary tables. Genes are given as human symbols even where the study used another organism, and not in the table's order.

Column: Table_4.XLSX-Sheet1-Supplementary_Table_S4_Hub_proteins_relating_the_other_viral_infection_reported_in_literature
Caption: diseases (Table S3), and 117 proteins were associated with the previously known viral infection (**Table S4**)  Click here for additional data file
Genes (7): ARF1 CD47 CD63 FYN SUMO1 SUMO3 TUFM

Column: Table_4.XLSX-Sheet1-Unnamed_3
Caption: diseases (Table S3), and 117 proteins were associated with the previously known viral infection (**Table S4**)  Click here for additional data file
Genes (114): ACTB ANXA2 APC ARF1 ARHGEF1 ATF2 ATM BCAR3 BID BRAF BRCA1 CASP8 CD40 CD63 CDC37 CDH1 CDK1 CDKN1A CEBPB CFLAR CHM CREM CS CTBP1 CTNNB1 CUL1 DAB2 DDB2 DDX17 DHX9 DNMT3A DNMT3B EID2 GABARAPL2 GRB2 HDAC1 HDAC2 HIF1A HMGB1 HSPA1A HSPA5 ING1 JAK1 KHSRP KPNA1 KPNB1 KRT18 LGALS3BP MAP3K7 MAPK1 MCC MDM2 MGMT MME MPG MSN MYC NF2 NFKB1 NFKB2 NFKBIA NOTCH1 NR3C1 NUCLEOLIN NUP62 PCNA PHLPP2 PIAS1 PIK3R1 PML PTEN RAF1 RANBP2 RB1 RBL1 RBL2 REST RIPK1 RPA1 RPA2 RUNX1 RUVBL1 SFPQ SGK1 SMAD2 SMAD3 SMAD4 SNRNP200 SP1 SPEN STAT3 SUMO1 SUMO3 TANK TBK1 TBP TEC THRB TNFAIP3 TNIK TRADD TRAF3 TRAF5 TRAF6 TRIM28 TSC1 TSC2 UBC UBTF USP4 XIAP XPO1 YY1 ZFP36

Column: Table_3.XLSX-Sheet1-Supplementary_Table_S3_Hub_proteins_showing_the_association_with_the_lung_related_diseases
Caption: and MERS-CoV. These results suggest that 101 hub proteins have relevance with lung diseases (**Table S3**)  Click here for additional data file
Genes (6): CD47 CD63 CLTC FYN SVIL TUFM

Column: Table_3.XLSX-Sheet1-Unnamed_4
Caption: and MERS-CoV. These results suggest that 101 hub proteins have relevance with lung diseases (**Table S3**)  Click here for additional data file
Genes (98): ACTB APC ARHGEF1 ARHGEF12 ATF2 ATM BRAF BRCA1 CASP10 CASP8 CAV1 CD40 CD63 CDH1 CDKN1A CDKN1B CEBPB CFLAR CHM CLTC COMMD1 CREM CS DNMT3A EP300 FOS FYCO1 GRB2 GTF2I HDAC1 HDAC2 HIF1A HMGB1 HSPA1A HSPA5 HSPA8 JAK1 JUN KHSRP LGALS3BP MAP3K1 MAPK1 MAPK14 MAPK8 MCC MDM2 MGMT MME MPG MSN MTHFD1 NFKB1 NFKB2 NFKBIA NOTCH1 NR3C1 NUCLEOLIN PCNA PHLPP2 PIAS1 PML PRKCA PSMA6 PTEN RANBP2 RB1 REL RELA REST RIPK1 RUNX1 SGK1 SMAD2 SMAD3 SMAD4 SMARCA2 SMARCA4 SP1 SP3 STAT3 SVIL TANK TBK1 TBP TEC TGFBR1 TGM2 TNFAIP3 TNFRSF10A TRADD TRAF6 TSC1 TSC2 UBC XIAP XPO1 YY1 ZFP36

Column: Table_2.XLSX-Sheet1-Supplementary_Table_S2_Hubs_representing_the_proteins_associated_with_metabolic_diseases
Caption: 186, 155, and 103 proteins were associated with cardiovascular disease, diabetes, and hypertension, respectively (**Table S2**)  Click here for additional data file
Genes (21): ARF1 ARF6 ARRB1 ARRB2 ATIC BUB1B CD47 CD63 CLDND1 CSNK1A1 DDOST FXYD1 FYN LRRC8A PUF60 SLC2A1 SLC2A3 SUMO1 SUMO3 SVIL TUFM

Column: Table_2.XLSX-Sheet1-Unnamed_1
Caption: 186, 155, and 103 proteins were associated with cardiovascular disease, diabetes, and hypertension, respectively (**Table S2**)  Click here for additional data file
Genes (16): AP3S1 AP3S2 ARF6 ARRB1 ARRB2 ATIC ATP6V1H CD47 CD63 CLDND1 DDOST FYN LANCL1 SLC2A1 SLC2A3 SUMO1

Column: Table_2.XLSX-Sheet1-Unnamed_2
Caption: 186, 155, and 103 proteins were associated with cardiovascular disease, diabetes, and hypertension, respectively (**Table S2**)  Click here for additional data file
Genes (11): ARF6 ARRB1 ARRB2 ATP6V1B1 CD47 CD63 CLDND1 FXYD1 FYN SLC2A1 SUMO1

Column: Table_2.XLSX-Sheet1-Unnamed_4
Caption: 186, 155, and 103 proteins were associated with cardiovascular disease, diabetes, and hypertension, respectively (**Table S2**)  Click here for additional data file
Genes (177): ABL2 ACTB ANXA2 APC ARF1 ARF6 ARHGEF1 ARHGEF12 ARRB1 ATF2 ATG12 ATIC ATM BCAR1 BCAR3 BRAF BRCA1 BTRC CASP7 CASP8 CAV1 CD40 CD63 CDH1 CDK1 CDKN1A CDKN1B CEBPB CFLAR CHM CIRSR COMMD1 COPS2 COPS5 CREBBP CREM CS CSNK1A1 CSNK2A1 CTNNB1 CUL1 CUL5 DAB2 DDB2 DDOST DIS3 DMAP1 DNM2 DNMT3A DNMT3B DVL1 EP300 ERBB3 FOS GOT2 GRB2 GTF2I HDAC1 HDAC2 HIF1A HIF1AN HMGB1 HNRNPA1 HSP90AB1 HSPA1A HSPA5 HSPA8 HSPD1 IKBKE IKBKG JAK1 JUN KPNA2 LGALS3BP MAP3K14 MAP3K3 MAP3K7 MAP3K8 MAPK1 MAPK14 MAPK8 MARK4 MCC MDM2 MGMT MME MPG MSN MTHFD1 MYC NCOR2 NF2 NFKB1 NFKB2 NFKBIA NOTCH1 NR3C1 NUCLEOLIN PCNA PFKP PFN1 PHLPP2 PIAS1 PIAS4 PIK3R1 PML POLA1 PRKCA PRKCI PSMA6 PTEN PUF60 RAF1 RB1 RBL2 REL RELA REST RHOA RIPK1 RPA1 RPA2 RUNX1 SF3B1 SGK1 SHC1 SKIL SLC2A3 SLX4 SMAD2 SMAD3 SMAD4 SMAD9 SMARCA4 SMARCB1 SMARCC1 SMC1A SP1 STAT3 SUMO1 SUMO3 SVIL TAB2 TBCA TBK1 TBP TEC TGFBR1 TGM2 THRB TMPO TNFAIP3 TNFRSF10A TNIK TOP1 TOP2A TRADD TRAF3 TRAF5 TRAF6 TRIM28 TSC1 TSC2 UBB UBC UBE2I UBE2M USP15 USP4 XIAP XPO1 YWHAB YWHAE YWHAG YWHAZ YY1 ZFP36

Column: Table_2.XLSX-Sheet1-Unnamed_5
Caption: 186, 155, and 103 proteins were associated with cardiovascular disease, diabetes, and hypertension, respectively (**Table S2**)  Click here for additional data file
Genes (147): ACTB AKTIP ANXA2 AP3S2 APC ARF6 ARHGEF1 ARHGEF11 ARRB1 ATF2 ATIC ATM BAG6 BCAR1 BRAF BRCA1 CASP10 CASP7 CASP8 CAV1 CD40 CD63 CDH1 CDK1 CDKN1A CDKN1B CEBPB CHM COMMD1 CREBBP CREM CS CTNNB1 DDB2 DDOST DIS3 DNM2 DNMT3A DNMT3B DVL1 EFTUD2 EP300 ERBB3 EXOSC4 FOS GNA13 GRB2 H2AX HDAC1 HDAC2 HIF1A HIF1AN HMGB1 HNRNPC HSPA1A HSPA5 HSPA9 HSPD1 IKBKE JAK1 KHSRP KIF5B KRT18 MAP3K1 MAP3K14 MAP3K7 MAP3K8 MAPK1 MAPK14 MAPK8 MARK4 MCC MDM2 MGMT MME MPG MSN MTHFD1 MYC NCOR2 NF2 NFKB1 NFKB2 NFKBIA NOTCH1 NR3C1 NUCLEOLIN PCNA PFKP PHLPP2 PIK3R1 PML PRKCA PRKCI PSMA6 PTEN RAF1 RB1 RB1CC1 RBL2 REL RELA REST RHOA RIPK1 RUNX1 SF3B1 SFPQ SGK1 SHC1 SKIL SLC2A3 SLX4 SMAD2 SMAD3 SMAD4 SMARCE1 SMC1A SP1 SPTBN1 STAT3 SUMO1 TAB2 TANK TBK1 TBP TEC TGFBR1 TGM2 THRB TNFAIP3 TNIK TOP2A TRADD TRAF3 TRAF6 TSC1 TSC2 UBB UBC UBE2M XIAP XPO1 YWHAE YWHAH YY1 ZFP36

Column: Table_2.XLSX-Sheet1-Unnamed_6
Caption: 186, 155, and 103 proteins were associated with cardiovascular disease, diabetes, and hypertension, respectively (**Table S2**)  Click here for additional data file
Genes (97): ACTB APC ARF6 ARRB1 ATF2 ATM ATP6V1B1 BRAF BRCA1 CASP8 CAV1 CD40 CD63 CDH1 CDK1 CDKN1A CEBPB CHM CS CTNNB1 CUL1 DNMT3A FOS GNA12 GOT2 GRB2 HDAC1 HDAC2 HIF1A HMGB1 HSP90AB1 JAK1 JUN KIF5B LSM2 MAPK1 MAPK8 MCC MDM2 MGMT MME MPG MSN MTHFD1 MYC NCOR2 NF2 NFKB1 NFKBIA NOTCH1 NR3C1 PAG1 PCNA PFN1 PIAS1 PIK3R1 PML PRKCA PRKCI PSMA6 PTEN RAF1 RB1 REL RELA REST RIPK1 RUNX1 RUVBL1 SGK1 SMAD2 SMAD3 SMAD4 SMAD9 SP1 STAT3 SUMO1 TANK TBK1 TBP TEC TGFBR1 THRB TNFAIP3 TOP2A TRADD TRAF3 TRAF6 TSC1 TSC2 UBC USP4 XIAP YWHAB YWHAE YY1 ZFP36

Column: Table_1.XLSX-Sheet1-Supplementary_Table_S1_Hubs_representing_the_differentially_expressed_genes
Caption: significantly, which confirms the hijacking of endogenous human proteins for the viral replication process (**Table S1**)  Click here for additional data file
Genes (8): AP3D1 ARRB1 CSNK1A1 FYN HLA-B LANCL1 PUF60 TUFM

Column: Table_1.XLSX-Sheet1-Unnamed_4
Caption: significantly, which confirms the hijacking of endogenous human proteins for the viral replication process (**Table S1**)  Click here for additional data file
Genes (68): ABL1 ACTB ANXA2 APC ARHGEF2 ARRB1 ATM BCAR3 BID CAV1 CDC37 CDK1 CEBPB COPS4 DAXX DCUN1D1 GNA12 GNA13 GOT2 HLA-B HSP90AB1 HSPA8 IKBKE KPNA2 KRT18 LGALS3BP MAP3K8 MME MPRIP MSN MTHFD1 MYC NFKB1 NFKB2 NFKBIA NHERF1 NR3C1 PCNA PFN1 PIK3R1 PML PTEN PUF60 SHC1 SMAD3 SMARCA2 SMARCA4 SP3 SPTBN1 SQSTM1 TBCA TGM2 TNFAIP3 TNFRSF10A TNFRSF10B TNIK TOP2A TRAF2 TRAF3 TUBB UBC UBE2M UBXN7 UIMC1 VCP XPO6 YWHAG YWHAH
